Paper: PMC3430588 (part 2 of 3)
Source: Rummagene, which extracts columns of genes from supplementary tables. Genes are given as human symbols even where the study used another organism, and not in the table's order.

Column: 1477-3155-10-16-S3.pdf-7-PSAP
Genes (22): AMDHD2, CES1, CXCL2, CYP1A1, FBXO32, FDFT1, IGFN1, MCOLN2, MGST1, ORAI3, PLA2G7, PLAAT2, PLCG2, PNMA5, PPP1R3B, PTPRO, SLC16A6, SLC38A6, TBC1D2, TOM1, TPRA1, WFDC3

Column: 1477-3155-10-16-S3.pdf-8-Unnamed_0
Genes (23): ABHD4, BASP1, CD68, CREG2, GNPDA1, KIAA0319, KYNU, LCN2, LYG2, MAP3K8, MFGE8, MVK, NPC2, PHEX, POR, PRXL2A, PTPRB, RELB, SLC12A8, SOD2, TMEM144, UBE2L6, VAT1

Column: 1477-3155-10-16-S3.pdf-9-Unnamed_0
Genes (27): ANO2, CD177, CPN2, CSAG1, CXCL3, CYP4F8, EBP, G6PD, GALNT13, GP9, GPRC5C, GREB1, HERC5, HMGCR, ITGA7, MAGEB6, NOXO1, NPB, PDK4, RCOR2, RHOB, SLC17A5, STPG1, TLR3, TPK1, TRIM54, TUBAL3

Column: 1477-3155-10-16-S3.pdf-10-Unnamed_0
Genes (27): ASB5, ATP8B1, CD36, CPVL, DOK7, EDNRA, FADS2, FLCN, FNIP2, FOXQ1, GEM, GRAMD2B, IFI35, INPPL1, KIR2DL2, NAV3, NUPR1, PLAAT3, QPRT, RIMKLA, SH3TC1, SLC12A7, STARD4, TEC, TMEM116, TMT1B, TRPM3

Column: 1477-3155-10-16-S3.pdf-11-Unnamed_0
Genes (25): ABCC2, ABCG2, AGTRAP, ANXA10, APH1B, APOE, APOL6, ATP6V0A4, BHLHE41, CPA4, CXCL16, CYP51A1, ECM2, GALNT12, IFI6, IL33, JPH1, NDRG4, PAG1, RHEBL1, SAMD9L, SLC2A5, STXBP1, TRIB3, VCX3A

Column: 1477-3155-10-16-S3.pdf-12-ANKRD1
Genes (21): ACSL1, ADAM23, AKR1B10, BAALC, BLVRB, CDKN1A, CIMAP3, CLCN7, CPQ, CREG1, GRINA, LNX1, NDRG1, PIR, PSG11, RETREG1, SCAMP5, SLC25A1, TCN2, TM4SF1, TNFSF9

Column: 1477-3155-10-16-S3.pdf-13-THAP8
Genes (26): ASAH1, B4GALNT1, CCSER2, CD180, CLIC2, EREG, FXYD3, GPR183, GSR, HECW2, IGFBP1, KIAA0513, LCP1, LMCD1, MEGF6, NFIL3, NFKB2, NKX2-8, PMAIP1, PTGS2, RIGI, RRAGC, SRPX2, SV2A, TRAPPC6A, UGT1A6

Column: 1477-3155-10-16-S3.pdf-14-GFI1B
Genes (26): ALDH1B1, CLIP2, DKK1, DYNC1I1, FADS1, FAM50B, FCGR2A, FUT1, HBE1, HSD17B7, HTR1D, IL1R1, ITPRIP, KLF7, MAOB, MVP, SCARF2, SCD, SCPEP1, SDSL, SLC7A2, SNAI2, TMEM97, TYRP1, VCX2, ZNF467

Column: 1477-3155-10-16-S3.pdf-15-Unnamed_0
Genes (23): AGPAT2, ANPEP, CAMTA2, CARD16, CLDN4, DISP2, DUSP4, FAM167B, FMNL2, GPR143, HOXA3, JAKMIP3, NPC1, OTUD1, PDP1, PGD, PHLDA3, RIMOC1, RUNX3, SERINC2, SH3TC2, SRXN1, TMPRSS5

Column: 1477-3155-10-16-S3.pdf-16-Unnamed_0
Genes (25): ALDOA, ATP6V1B2, CAPSL, CDA, CRYBG2, FOLR2, GADD45A, GDPD3, IL1R2, KIFC3, MAL2, MAPKAPK3, NUDT14, OPTN, PLB1, PLPP2, RRAD, SHFL, SLC16A14, SLC2A6, SLC38A7, THRB, TNIP1, TSPAN8, USP54

Column: 1477-3155-10-16-S3.pdf-17-Unnamed_0
Genes (26): ARMC9, ATP6V0C, ATP6V0D1, BIRC3, CPA3, CYP4F12, DMKN, EGF, EPS8, HEXB, HHAT, ISG15, MAFF, PAEP, PLEKHG1, PROS1, RIIAD1, RNASEK, SNTB1, SNX8, SYTL2, TAPBPL, TMEM266, TNNC1, VLDLR, ZFYVE1

Column: 1477-3155-10-16-S3.pdf-18-PIM3
Genes (24): ADGRF4, ADGRG2, ATF3, CMBL, COMMD7, CRYBB3, CSTB, CTNS, DYSF, FTH1, GAB2, GMPR, GPR160, GRK3, HES6, MBD5, MCOLN1, NUAK2, PLEKHF1, RBPMS, RPS27L, SGIP1, TPGS1, TXNRD1

Column: 1477-3155-10-16-S3.pdf-19-Unnamed_0
Genes (27): ACLY, ACSF2, ALPL, ANTXR2, ATP10D, CFB, COL24A1, CRISPLD2, DNM3, GLIS3, GREM1, IDH1, KIF26A, KIF3C, LRRC61, NQO2, OGDHL, PI3, PRDX5, PTK6, RAB29, RASA3, SCIN, TANGO2, TAP2, TMEM53, UST

Column: 1477-3155-10-16-S3.pdf-20-PROP1
Genes (24): BIK, BNIP3, BRI3, C7orf57, CORO1B, DOCK8, FASN, GAPDH, GBA1, GSTM4, HDAC5, HEXA, HIP1R, IL17RC, LAMA1, LPAR5, MMAB, MMP15, MYEOV, NAT2, PCDHGA7, RRAGD, SNX10, TRAM1

Column: 1477-3155-10-16-S3.pdf-21-Unnamed_0
Genes (25): AMBP, EID3, EPGN, FADS3, FAM9B, FSTL3, GRN, HABP4, HMGCS1, HYAL1, IFITM5, LIMS3, LRRC32, MMP7, RELL2, SHISA4, SLC27A6, SNCA, STING1, STON2, TENT5B, TPP1, TXN, ZBTB41, ZFPM1

Column: 1477-3155-10-16-S3.pdf-22-Unnamed_0
Genes (25): ACO1, ARHGEF4, C3, CASP4, CYBRD1, DAB2, FMN1, FRMD5, GRAMD1C, GSTA4, HTRA3, MAPK13, NR0B1, PKN1, PLEKHM2, PPARGC1A, PPP1R14C, PSORS1C1, RAB4B, SLC35F6, SPG21, SPIRE1, STEAP1, STXBP6, TIPARP

Column: 1477-3155-10-16-S3.pdf-23-ABLIM3
Genes (25): AMPD3, ARL8A, CLCN4, COL6A1, CRAT, DAPK2, ECM1, FDPS, KCNJ2, LDLR, MOXD1, NAMPT, NAPA, NPAS2, NT5E, OR5L2, RBKS, RILP, SAT1, SIRT2, SLC7A11, SQOR, STIM1, TESC, YIF1B

Column: 1477-3155-10-16-S3.pdf-24-ANXA4
Genes (22): ACAT2, APOBEC3B, ATP6V0A1, CD274, G0S2, GAS6, GGTLC2, INA, KIR2DS4, MAPK3, PIP4P1, PRDX1, PTX3, RAB23, RAPGEF1, RPUSD3, SAA2, SCAMP3, SLC30A3, STARD5, TMEM120A, TMEM198

Column: 1477-3155-10-16-S3.pdf-25-Unnamed_0
Genes (22): AMDHD1, AP5Z1, ARHGEF28, ARMCX1, CD63, ENDOD1, EPHX2, IFI30, LRRC18, MLLT11, MYRF, PLCL1, PPP2R2C, RASD1, RPL41, SEMA3F, SLC50A1, SOD3, TAPBP, TMEM161A, WIPI1, ZEB2

Column: 1477-3155-10-16-S3.pdf-26-Unnamed_0
Genes (23): ABCA5, ATP6AP1, ATP6V0B, CDIPT, CEBPB, CYP4F11, FBLN2, GRAMD1A, MAGIX, MAP2K2, MT-CO1, NRG1, POPDC3, POTEF, PTGR1, RAB30, SERPINB7, STX17, TKT, TSC22D3, TSKU, VCX, VEGFC

Column: 1477-3155-10-16-S3.pdf-27-PANX2
Genes (26): ABCA4, ABHD3, AKR1B1, B2M, BCL7A, DNAJB9, EPDR1, ERMP1, FAR2, FNDC3A, GBP4, HIF1AN, IL7R, LPIN1, METTL27, MGAT4B, NRIP3, PDGFB, RIT1, RND3, SERPINE1, SLC39A1, SV2B, THEMIS2, UCHL1, ZNF213

Column: 1477-3155-10-16-S3.pdf-28-Unnamed_0
Genes (20): ABCB9, ACE, BACE2, CYP11A1, DUSP10, EML2, F8A1, FGL1, GNS, GPR137B, LHFPL2, MAP3K9, MAPK8IP2, PAK1, PDE5A, PIWIL4, PPP1R16B, SLC35F5, SULT1A1, TMEM268

Column: 1477-3155-10-16-S3.pdf-29-Unnamed_0
Genes (26): AFF1, CDC25B, CLDN23, CTH, CTSA, CUTA, EHD3, EMP3, ENO1, EPS15L1, GALE, JPH2, MED16, MS4A7, NICN1, PGPEP1, PLAU, PXDC1, RBCK1, RNF14, SIRT6, SOCS3, SPOCK1, STAT5A, TIPE3, TMBIM1

Column: 1477-3155-10-16-S3.pdf-30-Unnamed_0
Genes (23): ATG2A, ATP8B2, CD276, CHAC1, CXCL8, DKK3, EPAS1, FIBIN, FLYWCH1, FXYD5, GIPC1, GMDS, ICAM2, IFIT5, MGAT5B, NIBAN2, PDZK1IP1, PGAP6, PLA2G6, PSMB8, SLC26A9, TCTA, TTC9

Column: 1477-3155-10-16-S3.pdf-31-LDOC1
Genes (23): AKR1C3, ATF4, AVPI1, CTRB2, CYBB, EHD4, GM2A, GPC1, ITK, JUP, KDM7A, LMBRD1, MPL, PSEN2, SH3BP4, SPNS1, TLR6, TMEM139, TMEM38B, TRMT112, VCAN, WNT6, ZFPL1

Column: 1477-3155-10-16-S3.pdf-32-Unnamed_0
Genes (6): CBX4, CHCHD10, GPM6A, RNF115, SDS, UBTD1

Column: 1477-3155-10-16-S9.pdf-0-Unnamed_0
Caption: silver-NP-hydrogel were continuously highly expressed until the 48 h exposure (273 genes, Additional file **9**)  Additional file 9Common up-regulated genes in cells exposed to silver-NP-hydrogel for 24 h and 48 h. Fold-change is logarithmic ratio (log2 ratio) to expression level in control  Click here for file
Genes (18): CCL26, GCNT3, GPNMB, HMOX1, KRT34, LIPG, LY96, MT1A, MT1B, MT1F, MT1G, MT1H, MT1M, MT1X, MT2A, PCYT2, SPINK1, SQSTM1

Column: 1477-3155-10-16-S9.pdf-1-Unnamed_0
Genes (20): ACSS2, ARL4C, CTSD, FOLR3, GDF15, HKDC1, HSPA6, IDI1, IFIT3, INSIG1, MT1E, MVD, PDE2A, PLA2G3, PPP1R15A, SPP1, TM4SF19, TM7SF2, TMEM156, UAP1L1

Column: 1477-3155-10-16-S9.pdf-2-PSAP
Genes (21): AMDHD2, C1S, CLEC2B, CSF2RA, DUSP5, F2RL2, G6PD, GNPDA1, GREB1, IGFN1, MVK, NEU1, POR, PSG9, SLC12A8, SPANXD, TBC1D2, TMEM144, TOM1, TPRA1, UPP1

Column: 1477-3155-10-16-S9.pdf-3-Unnamed_0
Genes (22): AGTRAP, ALDOC, ANKRD1, BLVRB, CDKN1A, CLCN7, CPA4, CYP51A1, DDIT3, FABP3, FDFT1, GEM, HS1BP3, IFI35, IL6R, INPPL1, LSS, NUPR1, OSGIN1, RHEBL1, SH2D5, TNFSF9

Column: 1477-3155-10-16-S9.pdf-4-Unnamed_0
Genes (17): AGPAT2, CFAP251, CLDN4, FTL, GSR, HSD17B7, NOXO1, ORAI3, PDP1, PGD, PHLDA3, SLC16A6, SLC25A1, SPANXA1, SPANXB1, SV2A, TMEM97

Column: 1477-3155-10-16-S9.pdf-5-Unnamed_0
Genes (18): ALDOA, CASP1, CPN2, CTSL, FTH1, GADD45A, KIFC3, MAFF, NPC1, NYAP2, PLPP2, PSG1, S100P, SLC2A6, SMIM29, SNX8, TRIML2, VCX2

Column: 1477-3155-10-16-S9.pdf-6-NCRNA00087
Genes (21): ACLY, ALDH1B1, ATF3, C7orf57, DOK7, GBA1, IDH1, IL1A, KIF26A, MCOLN1, MYO16, NAV3, NPB, PSG11, RAB29, RAP1GAP, RASA3, SH3TC1, SLC17A5, STXBP1, TXNRD1

Column: 1477-3155-10-16-S9.pdf-7-Unnamed_0
Genes (22): ATP6V1B2, B4GALNT1, COMMD7, CPEB1, EPS8, FADS2, FADS3, FASN, FOLR1, FSTL3, GAPDH, HMGCS1, HYAL1, IL17RC, LAMA1, MMAB, PSG6, RHOB, RRAGC, RRAGD, SLC30A1, TPGS1

Column: 1477-3155-10-16-S9.pdf-8-STARD4
Genes (20): BEX2, CLIC2, DTNA, EPGN, FCMR, HABP4, IFIT2, LDLR, LRRC61, MAPKAPK3, NAPA, PLEKHM2, RAB4B, SRXN1, STPG1, TENT5B, TMT1B, TNIP1, TOX3, YIF1B

Column: 1477-3155-10-16-S9.pdf-9-Unnamed_0
Genes (21): AP5Z1, ATP6AP1, CARD16, CD180, CEBPB, CRAT, CYP4F11, DHRS9, FDPS, GAS6, GLMP, NDRG1, NQO2, PIP4P1, RCOR2, SEMA3F, SLC50A1, SLC7A11, TAPBPL, TMEM161A, VAT1

Column: 1477-3155-10-16-S9.pdf-10-Unnamed_0
Genes (21): ABHD3, CDIPT, DUSP10, FLCN, FNIP2, GGTLC2, GRAMD1A, HIF1AN, HRK, LPAR5, LPIN1, MAP2K2, MGAT4B, PLEKHG1, POTEF, PTPRR, SERPINE1, SLC39A1, TNFRSF14, TSC22D3, UST

Column: 1477-3155-10-16-S9.pdf-11-NOV
Genes (21): ADGRF4, ASAH1, CD276, CDC25B, CTSA, CXCL8, ENO1, GALE, HMGCR, MED16, MMP15, PXDC1, RPUSD3, SDSL, SIRT6, SOCS3, SULT1A1, TAPBP, TIPE3, TMBIM1, ZBTB41

Column: 1477-3155-10-16-S9.pdf-12-Unnamed_0
Genes (15): ATG2A, CBX4, CORO1B, CTNS, CTRB2, GIPC1, GPC1, GRINA, MT-CO1, PDK4, PLCL1, PRXL2A, SPNS1, UBTD1, ZFPL1

Column: 1477-3155-10-16-S10.pdf-0-Unnamed_0
Caption: h post-exposure, were continuously lower-expressed until the 48 h exposure (151 genes, Additional file **10**)  Additional file 10Common down-regulated genes in cells exposed to silver-NP-hydrogel for 24h and 48 h. Fold-change is logarithmic ratio (log2 ratio) to expression level in control  Click here for file
Genes (20): ADRA2A, AFAP1L2, COL9A3, DLC1, DLX2, E2F8, EDN2, GPX1, ID2, IL17RB, ITGA11, LFNG, NOX4, ODAM, PLCXD3, SKIDA1, SPATA9, TFPI2, TNFRSF25, ZNF594

Column: 1477-3155-10-16-S10.pdf-1-Unnamed_0
Genes (17): CDC14A, COL15A1, FGFBP3, GPM6B, KANK4, KLRC1, KNSTRN, LGR6, MEDAG, MTCL1, MYLK2, NPTX1, RASGRP1, SLCO1C1, STMP1, TOGARAM2, USP11

Column: 1477-3155-10-16-S10.pdf-2-Unnamed_0
Genes (22): ABCD4, ADAMTS3, ANOS1, CCDC74B, CCIN, CIT, DLX4, EID2, FGF18, GNGT1, HMGB2, HOXC8, HSD11B2, IGFBP5, IGFL2, ITM2B, NMU, NR4A2, SACK1D, THAP2, TXNIP, UBALD2

Column: 1477-3155-10-16-S10.pdf-3-Unnamed_0
Genes (22): ANO8, CCDC34, GABRE, GCNT1, GNG11, GNRH1, GPER1, IGF1, IKZF4, KCTD16, KIF18B, MEX3A, MICAL2, PDGFRB, PLAGL2, RBP1, RIBC2, SELENOW, SULF2, SVIP, TMC8, ZNF486

Column: 1477-3155-10-16-S10.pdf-4-Unnamed_0
Genes (24): CIP2A, DEPDC7, EFCAB10, FGF12, HMGN5, MAGEA1, MATN3, MKX, MYB, MYCBP, NREP, PIMREG, RASSF5, RNF214, SALL2, SHC3, TIMM21, TMEM129, TRIM66, TUBA8, TYMS, ZBED2, ZCRB1, ZNF284

Column: 1477-3155-10-16-S10.pdf-5-Unnamed_0
Genes (9): AP4S1, BEND3, CENPK, INSL4, IRAK1BP1, PLA2R1, RACGAP1, RAVER2, TMSB15A

Column: 1477-3155-10-16-S1.pdf-0-Unnamed_0
Caption: and hydrogel alone groups, including up-regulated and down-regulated genes, are shown in Additional files **1**  Additional file 1Up-regulated genes in cells exposed to silver-NP-hydrogel for 24 h. Fold-change is logarithmic ratio (log2 ratio) to expression level in control  Click here for file
Genes (21): CCL26, GCNT3, GPNMB, HCFC1, HMOX1, HSPA1A, HSPA6, MT1A, MT1B, MT1F, MT1G, MT1H, MT1M, MT1X, MT2A, MT4, NR1H4, SERPINH1, SPINK1, SQSTM1, TRIM62

Column: 1477-3155-10-16-S1.pdf-1-GAS6
Genes (27): ACP2, ACSS2, AMDHD2, CTU1, EIF4G1, EPHA2, FBXL14, HKDC1, HSPB8, INPPL1, INSR, KIFC3, KRT34, LIPG, LY96, MGAT4B, MLST8, MT1E, MVD, PCYT2, POTEE, POTEF, PPP1R15A, PSAP, PTGES2, RRAGD, TXNRD1

Column: 1477-3155-10-16-S1.pdf-2-Unnamed_0
Genes (24): ADAMTS17, ALKBH5, ARFGAP2, ARL4C, CDIPT, CEBPE, CPA4, EGLN2, FTHL17, FXR2, IDI1, LIMD1, PDE2A, PGD, PICK1, PLA2G3, POR, SLC12A8, TBL3, TIMM44, TM4SF19, TM7SF2, TNFSF9, ZNF33B

Column: 1477-3155-10-16-S1.pdf-3-Unnamed_0
Genes (24): AGPAT2, APP, BAP1, CCND1, CLCN7, CSK, CYP51A1, DNASE2, ETV5, FOLR3, G6PD, GALNT2, HDHD3, HMGCS1, IFIT3, NSDHL, PACSIN3, PLCB3, SLC1A5, SMARCD2, TOM1, TUBA1A, UAP1L1, USP5

Column: 1477-3155-10-16-S1.pdf-4-Unnamed_0
Genes (24): ANKRD1, ATAD3B, CYB5B, EHBP1L1, ELK1, FLNC, GDF15, GIPC1, GNPDA1, GREB1, HFE, IER5L, INSIG1, LDLR, MAP2K2, PITHD1, PTGES, RANGAP1, RHEBL1, SFN, SLC27A4, TMEM115, TMEM97, TNIP2

Column: 1477-3155-10-16-S1.pdf-5-CREB3
Genes (27): AAMP, ACLY, ACTBL2, ACTN1, ASPSCR1, CLDN4, CTSD, CYTH2, EEF2, GAPDH, GSR, MAF1, NAP1L4, PDP1, PIP4P1, PLEKHM2, POLR2E, PSMD2, RAB8A, RASA3, SLC2A6, SLC39A1, TEF, THAP7, TMEM156, USP19, YARS1

Column: 1477-3155-10-16-S1.pdf-6-Unnamed_0
Genes (25): DUSP5, FLNA, HABP4, KLHDC4, MVK, NEIL2, NRBP1, NUMA1, PEF1, RAB40C, RUVBL2, SEC24C, SERPINE1, SLC7A11, SPNS1, SPP1, STARD3, STK32C, TBC1D2, TOMM40, TRPM2, UNC119, UPP1, ZBED1, ZNF76

Column: 1477-3155-10-16-S1.pdf-7-GBAP
Genes (21): ADAM15, ADRM1, AFG3L2, AP5Z1, APH1A, ATG2A, AXIN1, CHD4, DOHH, GPAT4, GPC1, H1-10, HSP90AB1, IFI35, IGFN1, MAPK12, NBPF20, ORAI2, ORM1, SPTBN1, ZNF768

Column: 1477-3155-10-16-S1.pdf-8-MCOLN1
Genes (23): ACIN1, AP1B1, ARAF, CHMP1A, CLEC2B, DDX42, FASN, FTH1, GALE, HPCAL1, IL17RC, MIDN, NEU1, NUBP2, PABPC4, RAB4B, RRBP1, RUSC2, SLC4A2, SLC50A1, TMEM144, TNFRSF10A, TPRA1

Column: 1477-3155-10-16-S1.pdf-12-Unnamed_0
Genes (23): ALDH3A1, ASH1L, C1S, CCDC22, CDKN1A, CSF2RA, F2RL2, GPAA1, HNRNPAB, INTS5, IRAK1, KIF7, LTBR, NUP214, PPP4C, PPP5C, PSG9, RPS6KA1, SPANXD, TGFBRAP1, TPCN2, VARS1, YJU2

Column: 1477-3155-10-16-S1.pdf-13-Unnamed_0
Genes (22): ASCC2, C7orf57, CHD3, DVL2, ECE1, EWSR1, FOXO3, GMPPB, IGHMBP2, IL6R, IRF1, JUN, KCTD17, NBPF10, NR2F6, PHLDA3, RDH13, SCML1, SH2D5, SKIC2, SLC35H1, TTC4

Column: 1477-3155-10-16-S1.pdf-14-Unnamed_0
Genes (21): ACTB, ALDOC, ALKBH6, CCDC137, DHX38, EEF1A1, FDFT1, IDH1, METRN, MSMO1, NXN, PES1, PLOD1, PLPP2, PPP1CA, SNX17, SPATC1L, TUBG1, TWF2, WDR24, ZNF787

Column: 1477-3155-10-16-S1.pdf-15-TOP3B
Genes (25): ALAS1, ANKRD9, ARMC6, ARRB1, AUP1, BHLHE40, CCDC85B, CDC37, CRK, DSG2, GNB2, HDGF, HSD17B7, KIF26A, LPCAT3, LSS, M6PR, MAP4, NOSIP, PDP2, PEX16, RRP7A, TCAF1, TRMT2B, TSR3

Column: 1477-3155-10-16-S1.pdf-16-SYNE2
Genes (26): ACOT7, ASS1, BLVRB, CAPZB, CCND3, CLN6, CSRP1, DAG1, DDIT3, DDX49, DGCR6, DPP3, FOS, GEM, LDLRAD3, LPIN1, LYPLA2, MSLN, NUPR1, PTGER1, RRP12, SAFB, STAT3, STX3, TNPO3, TRPC4AP

Column: 1477-3155-10-16-S1.pdf-17-HDLBP
Genes (24): BAZ2A, BMP4, C1orf115, CARS1, FABP3, FBXL19, FEM1A, GNAI2, HLA-A, HS1BP3, IGF2R, KRT33A, LAMA1, MRFAP1, NGRN, OSGIN1, PGAM5, PHGDH, PIK3C2A, PLEKHB2, RNPS1, SLC38A5, TENT5B, TSR2

Column: 1477-3155-10-16-S1.pdf-18-Unnamed_0
Genes (25): ADCK5, AGTRAP, ATP1A4, CDIP1, COPS7A, CYP4F11, DNPEP, FTL, GEMIN5, HNRNPUL2, MIGA2, MLLT1, MOV10, MRPL28, PTK7, RAD23A, RPL37A, SLC3A2, SPANXA1, SUN2, TAX1BP3, TFDP1, TMEM250, TRAP1, ZMAT5

Column: 1477-3155-10-16-S1.pdf-19-Unnamed_0
Genes (25): ATP1A3, CC2D1A, CXCL8, CYBA, DUS3L, FADS3, FOXRED1, GAK, HPCA, LPCAT1, LURAP1L, NPR1, PCNX3, PEX5, RPS6KB2, SLC25A1, SMAD6, SMPD1, SSNA1, STIP1, TEX264, TMEM102, TSPO, TTI1, UBE2G2

Column: 1477-3155-10-16-S1.pdf-20-Unnamed_0
Genes (27): ACTN4, ANKZF1, CIAO3, DHCR24, EIF4H, FUS, GBA1, HLA-B, LMAN2, LTBP3, NAPA, NUP210, ORAI3, PLCD3, PRKD2, RALY, RBM38, RNPEP, SPANXB1, TNFRSF1A, TUBGCP2, TUT1, TYSND1, UBTD1, VRK3, WDR46, ZDHHC12

Column: 1477-3155-10-16-S1.pdf-21-TIMM17B
Genes (24): AARS1, CAP1, CFAP251, CPNE1, DBNL, EIF5A, IDH2, IGFBP6, IL37, KHK, KRT7, MCAM, NOMO1, NOTCH1, NOXO1, OSBP2, PIGS, PLD3, PTOV1, RAB21, SEMA4D, TGFB1I1, ZNF114, ZNHIT2

Column: 1477-3155-10-16-S1.pdf-22-ZMAT3
Genes (25): ABCC1, ACTN3, ALDOA, ATAD3A, ATP6V0E2, COIL, CTBP1, EPGN, GCNT2, GTF2F1, LAMTOR1, LLGL2, MAFF, MED24, MTHFR, PISD, PRKAR2A, RHBDD3, SH2B1, TMEM161A, TUBA1C, TXLNA, UBE2M, URGCP, ZDHHC18

Column: 1477-3155-10-16-S1.pdf-23-Unnamed_0
Genes (23): ABHD3, ARHGEF2, CCK, ENO1, GRAMD1A, LAMP1, MAPKAP1, MED15, NCAPH2, PLIN3, PSMC3, SETD1A, SLC16A6, STC2, SV2A, TRAFD1, TSC22D3, UGDH, USF2, USP22, ZFAND2A, ZFPL1, ZNF581

Column: 1477-3155-10-16-S1.pdf-24-PVR
Genes (24): ARRDC1, ATRIP, BAD, CEBPB, CHTF8, ELF3, LASP1, MAD1L1, MDN1, MYL9, OXA1L, PSG1, RPL18A, SIRT7, SNX9, SRSF9, TBCB, TMBIM1, TMED1, TPRG1L, TRIML2, VGLL4, ZNF263, ZNF445

Column: 1477-3155-10-16-S1.pdf-25-CDC34
Genes (25): BLOC1S6, CCAR2, CPN2, DUS2, GPATCH3, HK1, HNRNPL, HROB, KCTD21, MAGEA4, MRPL12, MTG2, MVB12A, NPC1, NUDT16L1, PFN1, PIK3IP1, PPP2R1A, RAB29, SLC25A11, SLC26A2, SMIM29, TUBG2, VCX2, WDR13

Column: 1477-3155-10-16-S1.pdf-26-Unnamed_0
Genes (25): ATF3, BBLN, CASP1, CNN2, DGCR6L, DHRS2, EDC4, ENSA, FHL3, FRG2, GADD45A, GCLC, GPS1, IGFBP3, ISY1, MMAB, NYAP2, PBXIP1, PER1, PTBP1, RABEP2, S100P, SLC25A39, SNX8, SPOUT1

Column: 1477-3155-10-16-S1.pdf-27-Unnamed_0
Genes (28): ARHGAP29, B3GAT3, CTSA, CTSL, ELOF1, FAM168B, GPATCH1, GPR108, HNRNPA0, HYAL1, KAT5, KRT8, LRSAM1, MED27, NOB1, POF1B, RAP1GAP, RND2, RPL8, SHMT2, STXBP1, TSPAN4, TSSC4, TTYH3, UBE2J2, UBL4A, YES1, ZNF687

Column: 1477-3155-10-16-S1.pdf-28-Unnamed_0
Genes (26): ATP2B1, CEP85, COQ10B, DAB2IP, DOK7, FAM111B, GMPPA, MED16, MIB1, MSTO1, MYO16, NAV3, NPB, OGDH, RRP1, SEC23B, SH3KBP1, SLC17A5, SLC31A1, SUOX, TOP1, TPD52L2, TSC22D4, TXNRD2, WRAP53, YIF1B

Column: 1477-3155-10-16-S1.pdf-29-Unnamed_0
Genes (26): ABCF2, ALDH1B1, CPOX, DAPK3, FARSA, FOXK1, GTF3C5, IL1A, INTS11, IPO7, IVD, LIMS1, MTX1, NELFB, NSMF, NUCLEOLIN, P3H4, RNF20, RNF40, SMARCA2, SRP68, TMEM160, TUBB, VMA22, YKT6, ZEB1

Column: 1477-3155-10-16-S1.pdf-30-CHST10
Genes (26): APEX1, CCNY, CDC25B, CHKA, CHMP7, CTCF, CUEDC1, CUEDC2, DUSP10, EIF2S3, ELOVL1, EPB41, ETV4, IRS2, ITSN2, PSG11, RHOD, RORC, SDHA, SH3TC1, SLC2A3, TARS2, TSC22D1, WASF2, ZBTB43, ZNF280A

Column: 1477-3155-10-16-S1.pdf-31-Unnamed_0
Genes (22): APLP2, ATP6V1B2, CD2BP2, COMMD7, FADD, FSTL3, HMGCL, IFI16, MFHAS1, PEX10, PLPBP, PSG6, RAB7A, RHOB, RRAGC, SEMA3F, SLC75A1, SMARCA4, TKFC, TPGS1, UNC13D, XXYLT1

Column: 1477-3155-10-16-S1.pdf-32-Unnamed_0
Genes (26): ADSS2, B4GALNT1, FADS2, FAM120B, FBXW4, FOLR1, GTF2H4, GTF3C1, JMJD4, PRKAG1, PRPF31, PSMD13, RBM3, RNF25, RPS19BP1, SLC25A19, SLC30A1, ST3GAL3, STXBP2, TAS2R45, TIPE3, TRAF4, TRIM47, TSPAN17, UGCG, WDR62

Column: 1477-3155-10-16-S1.pdf-33-CPEB1
Genes (22): ABCA7, AKT1S1, ATP6AP1, COPE, EIF3B, ENG, EPS8, FSCN1, GET3, GNA11, MPDU1, MYORG, NBPF14, NFATC2IP, NFKBIB, NIPSNAP1, NSFL1C, POLRMT, RBFOX2, RNF213, STARD4, STPG1

Column: 1477-3155-10-16-S1.pdf-34-Unnamed_0
Genes (26): ADCY6, AFMID, AHR, ARHGAP35, BIN3, CANT1, CBX4, CDK13, DDX24, DTNA, FCMR, FUBP3, IFIT2, IRF3, JADE3, KCTD5, LRRC61, LTAP1, MAPKAPK3, MEPCE, PER3, SHARPIN, SRXN1, TMED9, TP53I13, TP53INP2

Column: 1477-3155-10-16-S1.pdf-35-FBXW5
Genes (23): ALYREF, BEX2, BORCS6, DDX3Y, EEF1G, EIF4A1, GLE1, GOLGA4, INTS3, ISOC2, NCOA4, PLAAT5, RPP25, SART3, SIRT6, SMG5, SNRPB, TJP2, TNIP1, TXNDC11, VEGFA, VPS18, ZBTB38

Column: 1477-3155-10-16-S1.pdf-36-NADK
Genes (25): ADAM17, ARL4D, ATG4D, BCL7C, CLIC2, CRMP1, HNRNPCL1, HOXA5, MEN1, NCOA5, PACSIN2, POLD2, PRPF4, RAB40AL, RSPRY1, SLC35B2, SMARCC1, SOCS3, SPANXN3, SPHK1, THEM6, TMT1B, TOX3, TRIM25, TYMP

Column: 1477-3155-10-16-S1.pdf-37-LARP1
Genes (25): ANKRD11, AP4M1, ARPC1B, B4GALT7, CD180, CRAT, DDX56, ENO2, FAM3A, FKBPL, GUCD1, HIRIP3, LGALS3BP, LGMN, LITAF, NOP14, PFKL, PPP1R12C, PSMA7, RFC2, SDHC, SPG7, SULT1A1, USP40, ZFAND3

Column: 1477-3155-10-16-S1.pdf-38-RNF5
Genes (23): CARD16, CDK11B, COG4, EDARADD, GLMP, KLHDC8B, MACROH2A1, MRPL49, PICALM, PTPA, PXDC1, RAB11B, RACK1, RNF144B, RPS6KA4, SBF1, SH3GLB2, STUB1, TAPBPL, TOLLIP, TRAF2, WRNIP1, ZNF644

Column: 1477-3155-10-16-S1.pdf-39-SNRNP70
Genes (23): AIP, DHRS9, EXOSC5, FAH, FDPS, FLAD1, FLOT1, GALNS, HIF1AN, HSP90AA1, HYAL2, MED12, NCDN, NOC2L, NQO2, RCOR2, SH3BP5, STK35, TMED2, TRMT2A, TRPM7, TTC5, TTI2

Column: 1477-3155-10-16-S1.pdf-40-Unnamed_0
Genes (29): ACBD4, CDK10, CIC, CYC1, EXOC6B, GABARAPL1, GORASP1, HRK, ITGB5, ITSN1, KATNB1, LMF2, LMNA, MYO1E, NAGK, NDRG1, NPLOC4, NQO1, PHB1, PMS2, PNPLA3, SAMD1, SIK1, SLC6A6, SUGP1, TBCD, VAT1, VCP, ZNF668

Column: 1477-3155-10-16-S1.pdf-41-Unnamed_0
Genes (27): ARF1, CD320, CLCN2, CLPTM1, DEDD2, DNM2, EPHB4, F2RL1, FEN1, FLCN, FNIP2, GALK1, GTPBP6, HOXA10, LRRC47, MTUS1, NFRKB, NT5C3B, PTPRR, RBM23, RGS19, SCAMP2, SCYL1, SLC39A14, THOC6, UBAP1, ZMYND19

Column: 1477-3155-10-16-S1.pdf-42-Unnamed_0
Genes (28): AKT1, ARF5, BCL2L1, BRD9, CDK2AP2, CTDNEP1, GLYR1, GRHPR, IPO8, LAMA5, LDAF1, MADD, MTFP1, MYH9, NME6, NPTN, PIH1D1, PLEKHG1, PLP2, PPAN, SHMT1, TMEM192, TNFRSF14, TULP3, TWIST1, UVRAG, VPS26A, ZIC2

Column: 1477-3155-10-16-S1.pdf-43-Unnamed_0
Genes (24): ADAMTS16, ATG101, BAG3, CD276, CDK5RAP2, CDK9, DAXX, DLST, EIF6, FAAP100, GGTLC2, GGTLC3, HOOK2, IFRD2, LPAR5, MAP3K12, PIN1, PLAUR, STEEP1, TRIP13, TUBA3C, UST, WBP2, ZNF28

Column: 1477-3155-10-16-S1.pdf-44-Unnamed_0
Genes (23): ACSL4, ACTR1B, ADGRF4, BBX, CXXC1, EVX1, GNB1, H4C3, KCNN4, KRT72, NDUFB7, NOP53, PDIA4, PIWIL2, QTGAL, RPL7L1, SACK1H, SART1, SREBF2, TMEM134, ZBTB41, ZC3H18, ZNF346
